Paper: PMC10077716
Gene lists read by software from the paper's tables and supplementary files (Rummagene). Names were converted to human gene symbols, whatever the organism studied; row order is not kept.

Column: 12864_2023_9267_MOESM2_ESM.xlsx-Sheet1-Abbreviation_in_Fig_2
Caption: luymesi. We have depicted the L. luymesi sulfation pathways in Fig. 2A and Table S**1**  Additional file 2: Table S1
Genes (6): PAPSS1 SLC26A11 SLC26A2 SLC35B2 SLC35B3 TST
